Paper: PMC8474956
Source: Rummagene, which extracts columns of genes from supplementary tables. Genes are given as human symbols even where the study used another organism, and not in the table's order.

Column: 13059_2021_2499_MOESM17_ESM.xlsx-Sheet1-TF
Caption: Filter weights of individual models were initialized with 50 non-redundant JASPAR profiles (Table **S6**)  Additional file 17: Table S6. List of 50 non-redudant JASPAR profiles used to initialize convolutional filter weights
Genes (39): SOX1, SIX3, MTF1, ZIC1, PHOX2B, RREB1, ZSCAN4, ZNF682, ZBTB6, ZNF382, HINFP, PROX1, THAP11, ZNF135, MYBL2, HMX1, MZF1, AR, PRDM15, NHLH2, ZNF136, HNF4A, PAX3, PAX6, ZBTB32, ZNF282, THRB, BACH2, ZNF140, CTCF, ZNF423, ZNF143, REST, SRF, TP53, INSM1, MAFF, ZNF684, CENPB

Column: 13059_2021_2499_MOESM13_ESM.xlsx-Sheet1-TF; 13059_2021_2499_MOESM16_ESM.xlsx-Sheet1-TF
Caption: in model performance compared to training from scratch were small (ΔAUCPR < 0.025; Table **S2**)  Additional file 13: Table S2. Performance for 148 TFs on the original multi-model of 50 TFs, as well as on individual models trained with and without transfer learning. An empty value for multi-model performance indicates that the TF was not used to train the multi-model
Genes (148): ZNF384, AHR, JUND, E2F1, ATF4, ESRRA, NFYB, HSF1, NR2C2, CEBPA, ESR1, JUNB, NR2F6, MEF2C, ZEB1, GATA4, ATF1, STAT1, KLF1, SP1, TWIST1, HMBOX1, STAT5A, ZNF143, EGR1, TFAP2C, TFAP4, SOX13, FOXA1, NFATC1, RUNX3, HNF4A, MEIS2, KLF13, FOXA2, TBX21, TBP, ZBTB33, CEBPG, MYB, FLI1, IRF9, ARID3A, ZFX, KLF9, ETS1, NFIC, TCF7L2, MITF, ZBTB7A, FOS, NFE2L1, MEF2A, IRF4, KLF4, CREB3, E2F6, ETV1, ELK4, TEAD4, REST, STAT2, RFX5, TAL1, AR, MYBL2, RXRA, RFX1, FOSL1, CEBPB, GATA2, PBX2, PAX5, TCF7, USF1, FOSL2, BATF, GFI1B, HNF4G, YY1, NR2F1, CREB1, NR5A2, FOXK2, CEBPD, MAFF, PRDM1, CREM, NFE2, MYCN, MAFG, RELA, CTCF, BHLHE40, NEUROD1, ETV4, MYC, SOX6, ZNF24, NFE2L2, MAFK, NRF1, IRF2, TP53, EBF1, RUNX1, ETV6, SPI1, TCF3, MNT, STAT3, NR3C1, TCF12, SRF, IRF3, PBX3, ELK1, GABPA, PKNOX1, POU2F2, IRF1, USF2, NR2F2, BACH1, NFYA, JUN, TFDP1, MXI1, NKX3-1, ZBED1, ERG, GATA1, TP63, GATA3, CTCFL, SREBF1, MAX, HOXB13, CREB3L1, ATF3, E2F4, ATF7, TFAP2A, ZNF740, TGIF2, RARA, CUX1, ELF1

Column: 13059_2021_2499_MOESM14_ESM.xlsx-Sheet1-TF
Caption: profiles [45]. We relied on this grouping as the source of binding modes (Table **S3**)  Additional file 14: Table S3. List of TF binding modes used in this study
Genes (171): RFX1, MEF2C, SMAD3, AR, CEBPB, ZNF263, FOSL2, ARID3A, TWIST1, MITF, RXRA, MYCN, ERG, NRF1, GATA3, PDX1, AHR, SRF, STAT3, MEF2A, KLF4, FLI1, TBP, IRF9, SMAD2, ETS1, NR2F6, ELF1, TCF7L2, CTCF, HMBOX1, TP63, USF2, STAT2, CREB3, ETV4, MAX, ATF3, ETV1, EBF1, TGIF2, MXI1, RARA, ZBTB7A, REST, YY1, ZFX, TEAD2, BACH1, ZNF384, MYB, NR3C1, PAX5, FOXA2, RFX5, NFE2L1, ESRRA, EGR1, JUN, ATF4, KLF5, FOS, IRF3, JUNB, TFAP2C, E2F1, HINFP, GFI1B, NR2C2, FOXA1, IRF2, VDR, MAFK, KLF9, GABPA, BATF, KLF1, PBX2, STAT1, NKX3-1, CREM, SREBF2, SP4, ATF7, NFYA, IRF4, SPI1, TFAP4, RELA, TEAD4, SMAD4, ZEB1, LEF1, SREBF1, MYC, GATA4, SOX2, NEUROD1, ZBTB33, NR2F1, E2F6, CEBPG, PBX3, ELK1, TCF12, TFAP2A, SOX6, HSF1, MYBL2, JUND, NFYB, NR2F2, NR4A1, USF1, ZNF24, POU5F1, SP2, THAP1, BHLHE40, GATA1, NFE2, CTCFL, RBPJ, E2F4, KLF13, FOXP1, MAFF, STAT5A, TP53, ETV6, NFE2L2, PKNOX1, ESR1, HOXB13, FOXJ2, TFDP1, TCF7, FOXK2, TBX21, ELK4, NR5A2, ATF1, CUX1, CREB3L1, CEBPA, MNT, SP1, TAL1, RUNX3, MAFG, EOMES, GATA2, ZNF740, MEIS2, ZNF143, ARNT, CREB1, CEBPD, TCF3, RUNX1, SOX13, POU2F2, HNF4A, HNF4G, ZBED1, NFATC1, IRF1, FOSL1, NFIC, FOXO1, PRDM1

Column: 13059_2021_2499_MOESM12_ESM.xlsx-Sheet1-TF
Caption: for each TF varied greatly, with 16 TFs having ≤ 500 bound regions (Table **S1**)  Additional file 12: Table S1. Total number of ones, zeros and nulls in the sparse matrix for the 163 TFs used in this study
Genes (163): CUX1, POU2F2, ELK1, SP2, ETV4, TCF7L2, IRF4, MEF2C, NFYB, HNF4G, GATA1, TCF3, NFE2, IRF9, NEUROD1, GATA4, AR, TP63, MYB, JUNB, STAT3, KLF13, HINFP, KLF9, RFX1, CTCF, NR4A1, TFAP2C, TAL1, KLF5, EGR1, JUND, ZBTB33, CEBPB, AHR, TGIF2, NFE2L1, NFATC1, HSF1, CEBPA, NR2F6, PRDM1, FOXJ2, TFDP1, STAT2, NR5A2, TWIST1, SMAD2, NFYA, TCF7, IRF3, FOXK2, CREB1, NFE2L2, ATF1, TFAP2A, ARNT, PBX2, ZBED1, FOXP1, CTCFL, ATF3, ZNF24, ATF4, E2F1, ERG, MEIS2, BACH1, CREB3L1, SRF, POU5F1, NR2C2, ESRRA, ZEB1, TEAD2, HNF4A, USF1, CEBPG, SOX6, RARA, MYBL2, FOSL1, MEF2A, ELF1, TCF12, FOXA1, REST, MAFK, HOXB13, MAX, ETV6, E2F6, PAX5, ESR1, MNT, BHLHE40, RUNX1, NR2F2, RELA, ATF7, SP1, KLF4, IRF2, E2F4, MYCN, FOS, ZNF143, RXRA, ETS1, NFIC, USF2, SREBF1, SMAD3, RUNX3, PBX3, ELK4, NRF1, TEAD4, GATA3, FOXA2, YY1, TBX21, NR3C1, CREM, FLI1, MYC, ZNF263, RFX5, KLF1, ARID3A, HMBOX1, PKNOX1, BATF, GFI1B, FOSL2, CEBPD, NKX3-1, MAFF, ZNF384, SREBF2, MXI1, ZBTB7A, CREB3, VDR, EBF1, ETV1, MAFG, STAT1, STAT5A, GATA2, THAP1, NR2F1, SOX13, ZFX, TFAP4, IRF1, JUN, GABPA, SPI1, TP53, MITF, TBP, ZNF740
